Paper: PMC4444150
Source: Rummagene, which extracts columns of genes from supplementary tables. Genes are given as human symbols even where the study used another organism, and not in the table's order.

Column: iid30003-0071.nxml--Unnamed_0
Caption: our experiments with Francisella infection, we noticed there was a large increase in the MCP-**1**  Fold change in cytokine and chemokine concentrations from lung culture supernatant n = 3−4 mice/groupFGF basicGM-CSFIFN-γIL-1αIL-1βIL-2IL-4IL-5IL-6IL-10IL-12IL-13IL-17IP-10KCMCP-1MIGMIP-1αTNF-αVEGF
Genes (12): CALCA, CCL2, CXCL10, CXCL9, IL10, IL13, IL17A, IL2, IL4, IL5, IL6, VEGFA
